Paper: PMC12624109
Gene lists read by software from the paper's tables and supplementary files (Rummagene). Names were converted to human gene symbols, whatever the organism studied; row order is not kept.

Column: 41419_2025_Article_8163.nxml-Table_1-Gene; 41419_2025_Article_8163.nxml-Table_2-Gene; 41419_2025_8163_MOESM1_ESM.docx-2-Gene
Genes (7): DPY19L1 LRRC2 MYOM2 RAPGEF4 SEMA6D SLC1A4 ZNF492
